Paper: PMC11197767
Gene lists read by software from the paper's tables and supplementary files (Rummagene). Names were converted to human gene symbols, whatever the organism studied; row order is not kept.

Column: main.nxml-Table_2-Gene_Name
Genes (20): ADGRG5, CCR4, CCR6, CCR8, CCR9, CMKLR1, CNR2, CXCR5, FFAR1, FFAR2, GPR171, GPR174, GPR18, GPR183, GPR68, OXTR, P2RY10, P2RY13, TACR1, VIPR1
